Paper: PMC10120311
Source: Rummagene, which extracts columns of genes from supplementary tables. Genes are given as human symbols even where the study used another organism, and not in the table's order.

Column: mmc2.xlsx-Tab1_HSV_DMSO_DEGs-Table_1_DEGs_between_DMSO_HSV-1_groups
Caption: Multimedia component 2
Genes (63): PNP, TESC, RGS2, PYCARD, CDC42EP2, IER5L, RASL11A, H4C4, FAM90A10, MNMIP1, GCNA, SGK1, COX7A1, HEXB, NGFR, DLL1, ZC3H12A, SPINK6, IL17C, C11orf96, CA2, EGR1, SIK1, SNAI1, PSPN, IER3, HES6, H3C1, MAFF, FOS, POTEE, SERTAD1, IRF1, JUNB, NXF1, DIO3, HBA2, CSF2, CBX4, PRAMEF12, FOSB, PCDH8, ZFP36, HBEGF, ADRB2, GDF15, TRIM49C, EVA1B, PLEKHO2, ZNF296, HBA1, SDS, TUBB2A, CRISPLD2, HBQ1, MBD3L2, KHDC1L, ARC, RPS17, HS3ST6, LSMEM1, POLR2A, SLC18A3

Column: mmc2.xlsx-Tab2_UNC_DMSO_DEG-Table_2_DEGs_between_DMSO_UNC0379_groups
Caption: Multimedia component 2
Genes (156): CFAP58, PAK1IP1, EPB41L4B, AKAP12, MOK, KDELR3, PGF, CCDC107, NOTCH1, TSPEAR, KLHDC7A, TRIML2, MDM2, ST6GALNAC4, RGL1, CCL2, RSAD1, TMEM229B, TMEM217, KCNF1, NBPF3, INPP5D, RRM2B, SLAIN1, KITLG, TMEM45A, FAM120C, H2AX, SAT1, PGAP2, NTN4, CYLD, TTC9, E2F5, PRKACB, SPMIP9, IL15RA, HCN2, ICE2, HEMK2, LCE1E, KIF17, SESN1, FOXS1, MTERF3, ZSCAN32, SDF2L1, CLDN6, DEFB131A, PPP1R3F, THRAP3, SLIT2, GDF15, PRAG1, H1-0, HSPA1B, SNX10, IL17D, KRT34, GJB3, DNAJC17, PDE6G, PSPN, RNF19B, NUF2, CHEK2, C1QTNF9B, ADAMTS6, ARL14, ATF3, GRHL3, ZNF860, FN3K, MIB2, RIMS2, H2AC12, TEDC2, NSMCE4A, HNRNPR, BTBD3, SPANXD, PSTPIP2, TNFRSF10B, RGS16, SYT17, EFNB1, NECTIN4, CDKN1A, FAM222A, LIN7B, STRADA, ZNF32, CHGA, SPOCD1, MAPK12, GARIN5A, CYSRT1, LAT2, RPS17, NDUFB9, HOXC8, SRSF3, HARS2, CLMB, GRIN2C, S100A1, PLGRKT, BIN1, GCH1, NUDT2, AARS1, CLDN1, BBC3, DEPDC1B, TMEM158, C11orf96, H2BC13, CST6, ACTA2, HMGCS2, IL7R, PPP2R3C, SULF2, CAV1, EPHA6, BTG2, TIGAR, ZMAT3, FAM241B, H4C4, GPR87, ADGRG1, FDXACB1, ZHX2, EPHA2, CDPF1, H2AC11, NFS1, TAGLN, LYSET, STARD8, ETV7, ABHD15, TAC3, SCIN, EDA2R, MT2A, NTHL1, SESN2, CHAC1, CSF1, KALRN, TRIM22, H3C1, DHRS3, COL27A1

Column: mmc2.xlsx-Tab3_HSV_HSV_UNC_DEG-Table_3_DEGs_between_HSV_HSV_UNC0379_groups
Caption: Multimedia component 2
Genes (55): MT1E, BBC3, SCIN, H4C1, GCH1, KRTAP20-4, GDF15, NDUFB9, GALR3, TMEM229B, STMN3, MPC1L, ANTXR2, ARL14, RSAD1, PPP1R3F, ZNF32, ARRB2, KLHDC7A, SESN2, PLEKHO2, NADK, H2AX, TAGLN, KITLG, NSMCE4A, ACTA2, MYC, MYL5, MDM2, HAMP, PGAM2, TESC, SULF2, NECTIN4, CAVIN2, SNAPC1, TNFRSF10B, SNAI1, KRT16, HBA1, BIN1, SDF2L1, MT2A, FAS, EFCAB10, C11orf71, H1-0, CHAC1, NTHL1, AARS1, H4C5, NTN4, QRFP, CDKN1A
